Gene lists read by software from the paper's tables and supplementary files (Rummagene). Names were converted to human gene symbols, whatever the organism studied; row order is not kept.

Genes (5): FGB, MSN, PA2G4, PLEK, VCL
Column: 12864_2015_1725_MOESM1_ESM.docx-3-Symbol

Paper: PMC4493955
